Paper: PMC5967597
Source: Rummagene, which extracts columns of genes from supplementary tables. Genes are given as human symbols even where the study used another organism, and not in the table's order.

Column: JMI-005-024502.nxml--Cluster
Caption: based on the above considerations. Other strategies may be used to guide variable clustering. **Table 1**  Composition of the 15 k-means clusters of the principal components. Remarkably, routine clinical variables grade, subtype, age, and sex each defines their own cluster. Volume and morphologic indicators are grouped into clusters C5 and C6 together with the (GLSZM) regional features. C9 and C10 are the only clusters containing both structural and textural featuresC1C2C3C4C5C6C7C8C9C10C11C12C13C14C15
Genes (10): C12orf57, C2, C3, C4A, C5, C6, C7, C9, PLAC8, SUPT20H
